Paper: PMC6471198
Gene lists read by software from the paper's tables and supplementary files (Rummagene). Names were converted to human gene symbols, whatever the organism studied; row order is not kept.

Column: mmr-19-05-4271.nxml--Unnamed_6
Caption: kinase insert domain receptor (KDR) were considered as hub genes in the PPI network (**Table II**)  Topological features of DEGs in the protein-protein interaction networkJUNCCNB1CXCL10ENO2EHHADHPTPRCRAC2LEPKDRITGAMITGAXCXCR4HADHMGPTAC1
Genes (18): BNIP3, C16orf89, DDIT4L, EGR3, FAM162A, FGF11, FOSB, GPR155, ID1, IER2, IGFBP5, KLF2, NFKBIZ, PGRMC1, PKP2, PRIMA1, RRM2, SKIL

Column: mmr-19-05-4271.nxml--DEG
Genes (35): AURKA, BLM, CCL28, CCNB1, CCNB2, CDCA8, CDT1, CENPF, CXCL1, CXCL10, CXCL11, CXCL2, CXCR4, EHHADH, ENO2, EZH2, HADH, HJURP, ITGAM, ITGAX, JUN, KDR, KIF11, KIF15, KIF2C, LEP, MCL1, MCM2, MCM5, MGP, PLK4, PTPRC, RAC2, TAC1, TUBA4A

Column: mmr-19-05-4271.nxml--DEG_1
Genes (35): ACE, ADIPOQ, AK4, ALDH3A2, BMP2, CALB2, CCNB1, CNR1, CXCL10, CXCR4, EHHADH, ENO2, HADH, HMOX1, HPGDS, ITGA7, ITGAM, ITGAX, ITGB2, JUN, KDR, LEP, MGP, PLIN1, PRKAR2B, PRKG2, PTPRC, PTPRF, RAC2, RRAD, TAC1, THBS1, TUBA4A, VIM, WNT5A

Column: mmr-19-05-4271.nxml--DEG_2
Genes (35): ACE, ADIPOQ, BMP2, BTK, CALB2, CCL28, CCNB1, CPT1A, CX3CL1, CXCL1, CXCL10, CXCL2, CXCR4, EHHADH, ENO2, HADH, HPGDS, IRF1, ITGAM, ITGAX, JUN, KDR, LEP, MAP2K6, MCL1, MGP, NES, PLIN1, PTPRC, PTPRF, RAC2, TAC1, THBS1, VIM, WNT5A

Column: mmr-19-05-4271.nxml--Overlapped
Genes (15): CCNB1, CXCL10, CXCR4, EHHADH, ENO2, HADH, ITGAM, ITGAX, JUN, KDR, LEP, MGP, PTPRC, RAC2, TAC1
